Paper: PMC3501361
Source: Rummagene, which extracts columns of genes from supplementary tables. Genes are given as human symbols even where the study used another organism, and not in the table's order.

Column: supp_jem.20120833_JEM_20120833_TableS9.xls-memory_vs_naive_up-Unnamed_1
Caption: Suplemental Material
Genes (228): CASP10, CD70, NIBAN1, TRAM2, ROBO1, ITGAV, LTK, FUT8, TMEM163, ZBED2, CFLAR, SMARCB1, ARHGAP18, TCF7, OPTN, BTN3A1, NEK6, CLIP4, ITGB1, CYRIA, KCTD12, BCL2A1, ATP2B4, ARHGAP6, IL6R, NCF2, EGR1, KIF1C, CDC42EP3, MSRB2, ENPP2, ZNF804A, SLC19A1, ACP5, TBC1D9, RILPL2, SYNJ2, IL15RA, SOX5, SPIN3, NOL4L, RDX, CD247, ENO2, MNDA, TMEM14A, PHACTR2, CD58, NDC80, PTCH1, MAST4, LRRN1, OSBPL10, MFHAS1, CYFIP1, CRACR2B, ATXN1, ZC2HC1A, ARID3A, MYO5C, RHEX, TOR3A, PLEKHB1, MARCKS, CCNE1, CEP126, AGAP3, ENAM, JCHAIN, RAB33A, BHLHE41, ZWINT, ENOSF1, SLC35D2, HHAT, EHD3, NCOA7, CAMK2N1, BCL2L2, CEACAM1, EPS8L2, SLC22A15, PYHIN1, GYG1, FA2H, SSPN, CD80, OGT, SPATS2, COL4A3, HMOX1, LAX1, SGPP1, RESF1, PTP4A3, DAPK2, ZBTB20, COL9A3, TRIM59, MAP7, BTN1A1, PXDC1, FGL2, ZMIZ1, AFDN, F8, FAS, TLCD4, TRIM69, ZDHHC18, TXN, CEP70, CKAP4, ZBTB32, CD27, MLKL, H2AC25, KLF10, KLK1, C1orf216, ITGAM, CDK2AP1, ARHGAP21, CALHM2, SLAMF7, POU6F1, LGALS1, JDP2, SLC25A23, PLBD1, AHNAK, KANK1, CHAD, BHLHE40, RABGAP1L, PLPP3, S100A11, DOK3, ANK3, PCYT1A, THEM4, RBM47, TGFBI, KISS1R, ITGAX, CRIP2, RORA, NEXMIF, POMK, LY96, TESC, ARHGAP44, ACSF2, CRIP1, ANXA2, SAMD9L, CSGALNACT1, CYB5R2, THEMIS2, PSAT1, PPFIBP2, HBEGF, ITGB7, IL7, CDCA7, SERPINF1, HOMER3, ST14, KEAP1, DUSP2, SPAG1, IL2RA, OSBPL3, LRP8, SLC16A4, TBC1D12, COL4A4, SMCO4, CAPN2, LGALS3, KCNH2, BIK, NABP1, CD300A, RGCC, EBI3, CCR1, RAB31, PAQR7, DAAM1, RIC8B, AIM2, TCIRG1, EOGT, PRKCI, SCRN1, SIGLEC6, ABCC4, TNFSF9, GPR183, PAPSS1, PLEK, CDKN2C, CCDC50, SLC7A5, MCOLN2, PLAAT3, CXCR3, CD274, PRDM1, CPED1, NETO2, CCL5, BCAT1, IQGAP2, CYSTM1, TNFRSF13B, ZDHHC21, AP1S3, KCNN4, MAP3K7CL, PLXNC1, TFEC, GTSF1, WDFY1, STAMBPL1, TTN, S100A4

Column: supp_jem.20120833_JEM_20120833_TableS9.xls-naive_vs_memory_up-Unnamed_1
Caption: Suplemental Material
Genes (223): CPD, SIAH2, MCTP2, MYBPC2, SLAMF1, MATK, SPRY1, PCDH9, ZNF318, TREML2, RP9, CAMK2D, DACT1, MAML3, FOXO1, KLF4, ZNF667, SH3BP4, CHMP1B, NETO1, ITPR1, APBB1, SKAP1, FBXO15, CD9, HNRNPLL, LARGE1, TUBGCP3, ITPKB, LCK, NIPAL4, NCK2, SATB1, PIK3C2B, FAM53B, VPREB3, UBASH3B, HMCES, APH1A, TCL1B, PHACTR1, P2RX1, IL4R, KANSL1L, CEMIP2, MVB12B, CA2, GPSM1, CTNND1, FCGBP, TSPAN13, DDIAS, LRATD2, FMO5, RETREG1, HYCC1, APLP2, CARMIL1, MAPK13, ZNF610, C14orf132, TUSC1, BTLA, MEF2C, CLCN4, VAV3, C11orf71, IRS1, CHI3L2, GALNT2, CAMTA1, CORO2B, OSBPL1A, EPB41L2, ZHX3, SNX30, TNFSF12-TNFSF13, CXCR5, SYT17, AGO4, ARMH1, CERK, FCER2, NREP, TMEM220, GPR160, NFYA, BCL7A, APBB2, SERPINE2, ZNF415, TBL1X, WWC3, GNG8, IL21R, CD74, TCTN1, DENND3, RRBP1, WWOX, SLC2A5, CD200, IGFBP4, MAP3K8, BACH2, SP1, MYO1B, STK17A, THRB, PELI2, GSDME, GCM1, LAIR1, SORL1, MTERF2, SOBP, PIK3IP1, CD22, RAPGEF6, PTPN7, ICOSLG, ZAP70, PLPP5, YBX3, MACROD2, MTCL1, SH3BP2, TPST1, HS3ST1, OGFRL1, SERPINI1, CLEC4A, CMTM3, ABCB4, SIPA1L1, MEGF6, SLC39A8, WNT10A, GANAB, TMEM263, FZD6, ABHD17B, BCL6, DSP, P2RY14, GPR155, CXCR4, SPRED2, ENAH, PDK4, COA1, SUSD1, L3MBTL4, CCNG2, SSBP2, PHLPP1, ZFP36L1, DAZL, ATP10D, DEF8, TBXA2R, TAPT1, ZNF572, LEF1, CD1A, AFF3, ZNF831, APCDD1, CERS6, RNF24, DBNDD1, TENT5A, CCL28, ST6GALNAC3, ADARB1, ZNF135, PLEKHA1, TBC1D1, CLEC2B, SESN1, CLEC2D, DTX1, HVCN1, RADX, SUGCT, ZBTB16, ARRDC4, HS3ST3B1, GALNT6, IL6ST, ABCB1, TRAK2, KBTBD11, SMAD3, FMO1, PRR5L, CCN2, DZIP3, CNN3, HELQ, DTX4, CA11, UXS1, NFATC3, ZNF300, TCL1A, CCR7, DPPA4, PPFIBP1, JARID2, GCNT1, SEMA4A, ADGRD1, HOXB2, H1-10, CABYR, FCRL1, RMI2, IRS2, ICAM2, RAPGEF5, SCN3A, LIX1

Column: supp_jem.20120833_JEM_20120833_TableS9.xls-mature_CD5_vs_CD5_CD27-Unnamed_1
Caption: Suplemental Material
Genes (210): SEC11C, S100A11, BCL6, STK39, VCPKMT, CEACAM1, WDR41, RIMKLB, WWC3, CCR2, PPFIBP1, TM9SF2, MEF2C, GABARAPL2, ZCCHC10, LAX1, TBC1D9, HSPD1, DPYD, CXCR4, ADK, CD38, BCL7A, P2RY14, PCDH9, SERPINB9, CD86, PLPP5, CNIH4, MAP4K1, SCRN1, ARHGDIA, SLF1, CDK8, CRIP1, BACH2, GAB2, FCER2, SAMD9L, ADARB1, ATP6V0D1, SLC18B1, GLRX, MOB4, MCTP2, GEN1, CAPN2, MYC, AHNAK, NCOA7, CD27, DPM1, TSPAN13, GPR183, IFI30, MRPL47, CD63, SELL, CDC42EP3, SDF2, PLEKHA2, IL4R, VOPP1, APLP2, CRLF3, ANXA5, BTN3A2, FAM3C, SLC30A4, HIPK2, TAPT1, FUT8, RUVBL1, ATP1A1, SESTD1, PSMC6, NREP, ATP2B4, MRPL24, TOMM22, PIP4K2A, TUBA4A, TRAK2, VCP, NOPCHAP1, PTPN12, GPR160, HECTD4, THG1L, LDHB, STAMBPL1, NABP1, ITGB1, CD200R1, BHLHE40, PEA15, PLXNC1, COA1, CEMIP2, ASF1A, S100A10, SRGN, HMCES, LAIR1, AGPAT5, LGALS1, HVCN1, COBLL1, AIM2, LMAN1, WDR53, FCRL1, LIX1, CHML, CYRIA, COL19A1, PDIA4, TFDP1, EEIG1, JCHAIN, ANXA2, CSNK1G3, ATP8A1, PSMB9, CKS2, OAS1, CD1C, TUBA1C, ABCB1, LEF1, C12orf75, CSNK2A2, PGGT1B, ARHGAP25, DOCK10, RIGI, CD200, LRRN1, YWHAH, GCSAM, YBX3, HELQ, TFEC, VAMP3, H4C5, LSM2, CTSC, DTWD2, STK38L, NT5E, SLC16A7, OSBPL10, GCNT1, TSLIG3A, CD80, CD68, SATB1, CLCN4, SORL1, PIP4P2, EIF2AK3, TAOK3, PIK3C2B, VIM, ATF6, GYG1, HEXA, HSP90B1, FGL2, ING2, SSBP2, PTPRJ, CCR7, PSMA7, CDC26, OSGIN2, ANTXR2, BCL2A1, FLACC1, PRKCI, STK17A, KLK1, COTL1, ATP10D, SESN1, TMEM123, SP140, SCPEP1, GNG11, STX7, PDK4, IL10RA, MAGOHB, HOOK3, EAF2, CCDC50, RILPL2, BHLHE41, S100A6, TCL1A, PLEKHA1, GAPDH, TALDO1, EVI2A, BTN3A1, ZBTB38, RAB31, DSE, COPS4, MLEC

Column: supp_jem.20120833_JEM_20120833_TableS14.xls-Tabelle1-Unnamed_2
Caption: Suplemental Material
Genes (151): NREP, PLAC8, PLEKHF2, ENO2, SCN3A, ARHGAP44, ATF5, H2BC12, GAPT, NEDD9, ATP2B4, GCLC, MARCKSL1, ADARB1, HYI, DCAF12, MSRB2, MILR1, COP1, MS4A1, GCNT1, MOB3B, P2RY8, MPRIP, RAP1GDS1, CD40, SIPA1, PASK, VAV1, SAC3D1, LAX1, LRRN1, SLC35B2, SPTBN5, MACF1, EPHA4, JADE3, H2BC5, HEBP1, TFRC, CD84, SMCO4, ECHDC2, ATP8B2, ZNF285, WWOX, AAK1, THEMIS2, AKAP8L, H2AC6, KLF2, TPD52, ACSL1, BTBD3, CEP135, KCNH8, IL27RA, DIPK2A, RFK, CFLAR, MAFF, ABRACL, RASSF2, CLEC2B, RAB31, GNG11, SUN2, AMDHD1, VAV3, TRIB2, CSNK1E, POLH, TRAM2, CPEB4, HS3ST3B1, TXNDC11, USP10, SSBP2, SNX2, TUBB6, PSME4, GNG7, SLC22A15, HECA, IGF2BP3, KANK1, LRRFIP1, GLIPR1, CD72, ADAP2, CDRT4, SLC35D2, NEIL1, SORL1, CR2, NPEPL1, CD79B, GNAS, ATP1A1, DPF3, MPEG1, ATP5MG, CYP2U1, RPL31, ZBTB32, DRC9, IMPDH2, HIVEP3, IGL, ANXA2R, NCOA3, IFNGR1, CD22, AZIN1, MAML3, PRKACB, GFOD1, LYL1, DOK7, CYB5A, GPATCH4, SERPINB6, DSP, CASP1, PPP1R26, TNFSF9, TBC1D12, SCML4, RAB11FIP1, MRPS6, OGT, HMCES, FHL1, C12orf42, PNMA1, ARL4A, ZBTB38, TSPAN3, RASGRP2, BEND5, PLAAT4, ST14, HMGB3, PPP3CA, CTPS2, CHI3L2, EAF2, PAOX, MACROD2, CAPZB, TIPE2

Column: supp_jem.20120833_JEM_20120833_TableS10.xls-NFKB-Unnamed_1
Caption: Suplemental Material
Genes (99): IRF2, CCL3, SELENOS, NUAK2, ENO2, CD40, BNIP3, PASK, TCF4, NFKBIA, TXN, CCND3, S100A6, CCND1, HMOX1, TNIP2, LAMC1, FAS, VIM, GATA3, CR2, CXCL10, PCBD1, SLC6A6, TP53, HLA-F, RIPK2, UGCG, CTSB, GADD45B, TGIF1, FUCA1, BCL2A1, ST6GAL1, CD38, TAP1, CD83, ABCA1, RRAS2, CDKN1A, SPIB, CYP2E1, TNFRSF1B, NCF2, MAP4K1, IRF4, BCL2, IL2RA, PRKCD, ADAM19, CD44, CD74, PGK1, CD86, NR4A2, TAPBP, IL6, TNFSF10, CCND2, TRAF1, GCLC, CCL28, IKBKE, NQO1, CCL5, CD80, FDXR, REL, ICAM1, MTHFR, LGALS3, B2M, IRAG2, EBI3, TNFSF13B, PYCARD, STAT1, PSMB9, TNF, GMFB, MARCKS, NOD2, SLC2A5, KLF10, FTH1, TFEC, GSTP1, TICAM1, CFLAR, BIRC3, SUPV3L1, ABCB1, KCNMA1, IL12B, GCLM, IL15RA, HPSE, CCR7, ALOX5

Column: supp_jem.20120833_JEM_20120833_TableS5.xls-Table_S5-Unnamed_1
Caption: Suplemental Material
Genes (152): STAM, LRRN1, CR1, RGS2, ROR1, SH3BGRL2, GPR183, TSPAN13, PYHIN1, APLP2, ERAP2, PTPN12, ZNF778, CARMIL1, CKS2, PRDM1, ARHGAP24, APP, MYADM, RGS13, EBF1, DDX3Y, BANK1, PRKACB, TLR10, PLEKHA1, INPP5F, PMAIP1, AIM2, H4C2, RAB31, UBASH3B, PLAC8, IL7, CCR7, GTSF1, USP9Y, TES, SSBP2, TXN, CCR2, MAP2K6, TFEC, TFRC, RPS4Y1, BMPR2, PDGFD, PELI1, TRAK2, NREP, LEF1, SCPEP1, ATXN1, LY86, ATP2B4, FMOD, FAM177B, FRY, GPR65, PHEX, NT5E, UBE2E2, CCDC88A, H1-3, GEN1, CD96, P2RY14, PEG10, CD200, TBC1D9, MCOLN2, EGR1, IL13RA1, CLNK, ANXA4, GAPT, ABCA9, CYBB, H4C5, GNB4, COBLL1, RBMS3, CD69, NRIP1, CEMIP2, FAM111B, H2AC8, CR2, H3C11, TRIB2, MYC, EGR2, MPEG1, CTLA4, MAP4K4, HIF1A, GCLC, SORL1, TTN, JCHAIN, PLAAT4, CD1C, GTSF1L, SESN1, TAF13, YBX3, LBR, MTX3, ENPP2, PTMS, PLXNC1, MNDA, AKT3, MBOAT1, SATB1, SMIM8, TCL1A, IL4R, SDHD, PRICKLE1, GCNT1, TOX, S100A10, ABCA6, BHLHE41, NIP7, P2RX5, ZBTB38, ITGB1, SFMBT1, PPP1R14A, C1orf162, C12orf75, APOD, CLEC2B, SGCE, CD22, SMAD3, UTY, CYB5A, H4C3, RNASE6, PHTF1, ARHGEF6, EIF1AY, ELAPOR2, SLC2A3, TNFRSF17, TAPT1, ZNF737, CD86, FGL2

Column: supp_jem.20120833_JEM_20120833_TableS12.xls-KLF_final_table_txt-Unnamed_1
Caption: Suplemental Material
Genes (8): KLF3, KLF13, KLF14, KLF2, KLF10, ZBTB16, KLF6, KLF16

Column: supp_jem.20120833_JEM_20120833_TableS11.xls-Tabelle1-Unnamed_1
Caption: Suplemental Material
Genes (14): RHOC, FOXP1, LEF1, ZAP70, DUSP1, REL, CD9, TCL1A, FCRL4, RHOA, LCK, IL24, RORA, RHOB
